Paper: PMC5865700
Gene lists read by software from the paper's tables and supplementary files (Rummagene). Names were converted to human gene symbols, whatever the organism studied; row order is not kept.

Column: oncotarget-09-14680.nxml--Gene
Caption: phenotype. Some genes are also involved in negative control of the Shh pathway. Table **1**  Main cellular processes and genes activated by the Shh pathwayFOXC2SNAI1TWIST2ZEB1ZEB2JAG2FSTGREM1BMP4WNT2BWNT5APDGFRABMI1LGR5CD44CD133GLI1PTCH1PTCH2HHIP1MYCNCCND1CCND2NEACFOXM1CCNB1CDC25BBCL2CFLARFOXF1FOXL1PRDM1PTHLH
Genes (31): SNAI1, PRDM1, WNT5A, BMI1, FOXC2, WNT2B, JAG2, FST, PTCH1, GREM1, TWIST2, ZEB1, GLI1, LGR5, PROM1, ZEB2, FOXM1, PTHLH, PDGFRA, FOXL1, CCND2, MYCN, CDC25B, PTCH2, CCNB1, BMP4, BCL2, CD44, FOXF1, CCND1, CFLAR
